Paper: PMC12036302
Gene lists read by software from the paper's tables and supplementary files (Rummagene). Names were converted to human gene symbols, whatever the organism studied; row order is not kept.

Column: 12920_2025_2120_MOESM3_ESM.xlsx-Figure1C-Unnamed_1
Genes (1640): CDH1 AFM PRMT6 CYBC1 NRN1 PLCB2 PNMT KCNQ1 DUSP1 PRSS22 TMEM178B CRIM1 LRRC20 NDNF AGFG2 TRAM1L1 ADCY4 PRR15 HSPA12B CGREF1 RCN1 MGAT5 SLC22A8 CMTM4 MTSS1 PRELP SLC5A2 USP53 OVCH2 KCNJ8 GPRC5A STUM HOMER3 ARAP3 COL26A1 CSF3R APLNR HTATIP2 PYCR1 THOC6 IL32 DNASE1L3 SORL1 MEDAG ASPN CXCL16 BEX5 EMP2 IRAG1 GSTA1 TAP1 HAMP CEL CNGA1 GJA5 VIM PALM TMEM52B MAGI3 AMIGO2 MUC20 KLK7 CDHR1 P4HB KIT MFAP4 PTGER1 RAMP3 RAC2 RPS2 C2orf72 CHAC1 SDS ENPP2 SPINK1 RAP1GAP PBLD NRK BDKRB2 NIPAL1 CORO1A APBB2 PRAM1 MMP14 TLE2 GPR4 VEPH1 UCN GSN ST6GALNAC3 SGK2 SORT1 HSPG2 OLFML3 RRM2 SLC36A2 KNG1 TEK TNFRSF10B DCN PRKAA2 SLC16A12 WDR72 FAS CAMK2N1 DCHS1 SUCNR1 TMC4 NUDT4 UPB1 PARVG ETNK2 ZNF331 TBC1D1 PLAAT3 CYB5A AMPH WEE1 PRDM16 EPAS1 TMEM238L CD300LF CAB39L GALNT18 DEFB1 ANK2 ETS1 SOX9 AMACR LTBP1 MEI4 GALNT15 APOBR SLC26A7 TRIB3 MYC L1CAM MFGE8 PDE2A CRHBP SIM1 PLTP MTARC2 TNIK ITGB8 TBXAS1 GPRC5B PRR35 TUBB4A SEL1L3 ATP6V0A4 MAN1C1 SPAG4 SIRPA NR0B2 RGS10 PDZD2 ARHGAP24 SH2D3C PTGER4 GPX1 ELFN1 CCBE1 SVEP1 MNS1 GEM NOTCH4 ITGAL HOXD4 WNK1 PAMR1 GABRA2 DOCK1 TIE1 TRIL RDH10 PRUNE2 CIMAP1B ANXA2 ERRFI1 CDH13 TOX PAQR7 CTXN1 CGNL1 ARHGAP23 FMO5 SLC7A1 MCCD1 CD68 CHST13 PIPOX CLDN11 ALAD AVPR1A ASPG EBI3 CD53 KDF1 RPS6KA6 NAGS RHOJ SASH1 ASPHD1 SNAI1 SLC44A2 PRKCE APOD UBE2QL1 TMEM25 CDC42EP2 SLC13A2 SLC16A2 CITED4 SOWAHB NEDD4L ITIH5 SOWAHC TALDO1 CTNNAL1 TSPAN7 SERPINE1 SEPTIN6 SH3GL3 DLL4 C3 PSMB9 RASL11A SLC5A3 CLDN19 CD2 SERPINE2 SQSTM1 LIPH RPS19 CTXN3 ANXA1 CD14 NTN4 MET F3 SLC7A8 TMEM164 TTYH3 S1PR1 FMO2 RHBDF2 FGL2 UBE2C SQOR TMEM178A SNAP25 MBOAT2 PYCARD SPHK1 FER1L6 TRABD2B DAGLB HSD11B2 HES1 RAMP2 CYP4A22 KRT13 AMT GCH1 FAM167A AVPR2 TMEM98 SNAI2 MMP24 GIMAP8 ARSL ESRRB RBP7 HS3ST2 IER2 LPIN2 FOSB RHOBTB3 CPN2 GRIK5 NUPR2 SLC34A1 FBLN1 FOXA3 TSPAN8 IL10RA GPM6A PTGFRN NXPH2 KLHL3 PLAT TP53INP2 CASZ1 SLC12A3 SCTR PEAR1 CD93 PRKAR2B RNASE6 PLOD3 SPNS2 GADD45B SYCE1L RAB6B SEMA3F PGGHG GADD45G RNF213 MFSD6L ASAP2 RFLNB PIERCE1 G6PD NUAK2 FOXO1 APRT CRABP1 LSP1 MXRA5 METTL27 CD86 NCCRP1 IGFBP2 GZMA FAM241A LARGE2 LYG1 TXN FOS ZFP36 FPR3 CYP2B6 TSPAN5 ITLN1 LAT2 NHERF2 SLC14A1 INPP5J PPP1R14B PIGR RAB42 EIF4EBP1 MT1H PBX1 TBC1D14 CD3E MUC15 TWSG1 F2R ITGB2 SSTR2 LYPD6B GNA14 LGR4 TMEM88 CYP3A5 TMEM45B RGN EPN3 COL9A2 FOLH1 ASB15 TIPE2 GGT6 CASR MYO1F NYNRIN ACP3 ERG SPON2 CREM ABO SLC45A4 TNNT2 CALML3 ARC KCNK13 ITGA9 TMEM38B TACSTD2 FBXO2 DPT TMIGD3 RALYL SASH3 TMEM200A GPRASP1 MINDY1 LIMCH1 SLC9A3 CA9 HCK UMOD TMEM47 RGCC SMARCA2 C1QC MAL SACK1B CCL18 HSD11B1 IRX2 ACADSB ARMH4 SFXN2 HLA-DQB2 AOC1 LIFR AFAP1L2 ADGRL4 CXCL12 SYNPO C1QTNF7 HBEGF IGSF6 LRRK2 LGI2 C14orf132 PRRG2 TCEAL7 ANXA9 TMEM174 ARNT2 SCARB1 CDH17 ST3GAL4 EMP1 IDI1 FGF1 LAPTM5 MMRN1 TPM2 RAPGEF3 GALNT3 FBLN2 NCOA7 IDH2 PANK1 HCST ITM2A PCOLCE2 FXYD4 MPP7 FLT4 CORO7 SH3YL1 IFI27 MGAT4B SOCS1 ARL4D TPD52 AHNAK2 PLA2G4A GOLM1 MRO ATP6V0D2 TNFAIP6 REN BMP1 PLPP3 CD44 CYP4F2 SELE LILRB4 CLDN5 LRRC2 ADH1B CPE CLU ESAM EMP3 HLA-F APBB1IP SEMA6D SOX13 CCNI2 DNAJC11 CD276 TOX3 ERMP1 SLC9A2 TMT1B ATP6V1G3 UGT3A1 MYH11 TBC1D9 C16orf89 SLC37A2 IGFBP6 CD84 PSORS1C1 CLDN14 COL4A4 C1orf226 SHANK3 TCF7L1 HAGHL VWA1 FAM167B MRC2 ATP1A1 NR2F1 EPB41L4B ITM2C PLCL1 NKG7 KIF26A PLEK PLN PHYHD1 RNASET2 HSPB7 PSMB8 WWC2 RNF24 HOXA3 MOB1B DOCK9 TFAP2B MOXD1 MAFF AP1M2 HRH1 IDNK EGR2 LHX1 SLC2A12 CCN2 CCL21 LYVE1 LRRC32 ETS2 LACTB2 REEP4 AIF1L SLC22A23 PARM1 CAVIN2 ARL15 CD34 CADM1 PLCB1 SELENON TKT DACH1 RAB17 S1PR3 ABCC3 INMT ID3 SUSD1 PROX1 GMPR ERICH4 PCP4 DES COXFA4L3 FAM180A PLS3 TNNC1 MFAP3L ENTPD2 RBP2 BCAM SHISA3 PCK1 MAPK4 CLCNKA SPP1 DENND2A ITGAM CRYAB HMOX1 MCUB DUSP6 AQP7 ESPN PRR7 PILRA LYZ WASF3 SQLE KLK6 EGFL7 SEZ6L2 DNM1 ACACB CSRP2 MYCT1 PADI2 C11orf96 SLC5A12 SOST JAM2 TRPM2 PROM2 DDAH1 KLF10 IQGAP2 ATP6V1A SOCS2 OVGP1 EMILIN1 COL4A3 SOD3 SCNN1G APCDD1L PROZ CAPS RAP2B FYB2 LAIR1 LPCAT2 FCGR1A NAP1L5 SIGLEC8 PPP1R16B CGN WFS1 GAS1 SLC8A1 TYROBP VGLL1 LUM TMEM163 LMO7 GRAMD1B FAM107A RANBP3L PPP1R12B PRXL2A ZHX1 PLCXD3 PTGDS PVALB GPRIN1 GPX8 IFITM10 PRSS35 SLC25A33 APOC1 FOXC2 STARD8 TUBA1A H2AC25 MSC SLC1A3 JUNB ADAMTS16 FAM151A TPST2 SCPEP1 DSP ITGA8 FXYD5 GM2A ASF1B MVP NRBP2 SELENOP RDH8 GHR VSIG2 POGLUT2 MS4A4A SH3BGRL2 SLC6A19 TFCP2L1 PELI2 UAP1 IL17RE RNASE1 ASPHD2 SPMIP1 LY86 STON1 MAN1A1 OAT NPHS2 SNX18 NAP1L2 LTBP2 NUGGC B4GALNT3 FADS3 ADGRA2 ADRA2C COL4A6 SOX7 HYAL2 CD4 ALOX5AP PIK3C2A PTPRB HHLA2 HLA-DQB1 ATP12A TMEM125 THSD7A PECAM1 TNS1 RNF212B CLNK HMGCS2 CD300C AEBP1 EPHX2 CDH5 PPP1R36 BBC3 CD83 ABHD17C EGR3 CD48 A2M PSMB10 RHCG ABR CSRP1 PDGFRB NEDD9 DMRT2 IL1R2 SLC26A4 NME2 PSCA FRMD3 KCNJ10 CPVL CYP4X1 HOXB5 NBL1 FCGR2A GPR155 NR3C2 APOC3 TMEM86A PHLDA3 LZTS3 GPSM3 PIGH FCN3 BCO1 SPAAR SEC14L1 NNMT MYO3B TRIM14 FCGR2B MT2A IRF6 HADH SLC35F6 CRIPTO FGFR3 BCL2A1 CLIC5 NES PLCG2 TMEM207 PHACTR1 FAM234B NME1 TMEM213 THRB INSRR TMSB10 GDF3 SEMA3G KRT8 SCEL PGM5 MGAT4A GGT5 SIGLEC10 TRIP11 NPHS1 UGT8 FOXI1 ITPR2 HOXB8 CD9 ALDOC HLA-B IGFN1 CALB1 HGFAC BSPRY RASD1 G0S2 VAT1 ADGRF1 ANGPT1 NRGN MUC3A DDR2 PRKN NR4A2 CCL4L2 RAMP1 EFEMP1 PRPS2 ANGPTL3 HOXD9 CTSZ SLC60A1 GCGR PTPN13 DDN EFCAB14 TNFSF9 CYYR1 ALOX5 TWF2 SLC43A1 ARHGAP45 BTG2 WNT9B FAM171A1 CDC50B CAT ZNF385A CACNA1H PTGS2 FAM222A PIK3AP1 ALPL MT1F GNG7 RHEX CRB2 CPXM2 ACTA2 PDE3A PIK3C2G SCNN1B HLA-G HPCAL4 CNN1 SERTAD1 TMPRSS4 ECSCR VSTM4 KIAA0040 NCF4 TEF PRLR FBXL3 CCL5 LMO2 APOL4 BMP7 LCN2 VCAM1 CDA HYAL1 FECH COL23A1 GIMAP6 FTL CNTN1 FBLN5 CA2 NFAM1 THBS2 DIPK1B AEN ATP1B2 BHMT DOC2A TMTC1 F12 ABCA4 SYK SMIM22 FOXI2 DTX1 H2BC21 CLMN C8orf88 ALOX15B ISYNA1 TCEAL2 B4GALT5 ADCY5 FREM1 SLC52A3 SPOCK2 SLC34A3 SLC20A2 MARCO CA4 FMNL1 ZDHHC2 AKR1C2 C1orf210 LPL NELL1 F13A1 TTC36 CD37 CYFIP2 DEPTOR SLFN13 SLC25A25 UPP2 SELENBP1 KLRG2 CLEC3B C1QA EFS CCM2L TYRP1 ASPA SLAMF8 PCYOX1 ALDH1A2 DUSP9 MAGI1 CD52 CXCR4 SORD TRPV4 TMEM37 ECHDC3 PTAFR MT1X ELN ANGPTL1 COX7A1 APCDD1 PI16 SLC43A2 BGN SNX10 CCL11 BHLHE41 FAM107B HSPB2 LRRN4 EGF FRY BIRC5 SPRY4 NAV2 OGN PRKAG2 SERPINH1 LNX1 GLTPD2 PTTG1 NEFL SLC6A20 CLUL1 NTN1 PALM3 TSPAN2 ZNF44 MELTF ECM2 ALDOB CDKL1 S100A11 ECRG4 LDLR DZIP1 CLDN1 CLEC14A THBS1 PPM1K NPY1R HLA-DPB1 TNNI1 LRRN2 GJA4 ALDH1A1 ALDH6A1 CDKN1A CPED1 TSPYL5 TFF3 EVI2B ESRP2 GPC5 FZD7 S100A14 SLC15A2 MYOZ1 HOXD10 CDH3 CMTM3 B3GNT8 GC UNCX IRX1 HIP1 PAH STAP1 DMGDH BMP6 NTRK2 JCAD CPNE7 CCND2 TNFRSF12A NOS3 RPL22L1 RASSF9 EYA4 ENPP6 ACHE MAGEH1 ID1 NOL3 TMEM150C GAS6 THBD CCL4 DEF6 SMOC2 BIRC7 HSPB6 GAS2L3 PRAME GABARAPL1 TRIM2 CACNA2D2 NR4A3 MEIS2 GAPDH OXCT1 SLC4A1 TNFAIP2 VAV1 RCAN2 AK3 TYMS GAL3ST3 BTG3 CYS1 YAP1 TMEM204 GDA STAC3 TRIB2 BAIAP2L2 ITPR1 ADD3 BAG1 DDB2 CCDC69 ZFYVE9 FILIP1L SLC16A3 SGIP1 PACRG SOWAHA APOBEC3C CST7 ADAMTSL2 CTSC KLK1 TACC1 COL12A1 ARRB2 SYTL4 BATF TGFBR2 MT1G CREB5 NOTCH3 NHLRC4 ARHGEF15 SETBP1 DLL1 SCD SLC14A2 MTURN AQP5 LST1 PDGFRA STMN3 PDE7B PI3 USH1C FHL5 MISP3 RGS19 SLC4A9 TOP2A SREBF2 LCN12 FGF9 MMP9 PLPP1 VCL FLRT1 CASQ2 ELF5 CEBPA ACSL1 GPBAR1 DBNDD1 EEF1A2 SOD2 HLA-A SLC7A13 CPAMD8 HBB SELPLG OXGR1 KIF13B NPR1 LMOD1 GSTA2 SYNPO2 SLC7A2 IL13RA2 OCIAD2 ACOT11 PLAU FDXR SLC45A1 C1orf116 SYT7 ASPNAT JAM3 SGPP1 BCL6B AQP6 NEBL PLA2G2D DPEP2 TCF21 SCGN GSTM3 AMFR PLAAT4 UGCG CD300A KCNJ3 TBC1D4 LIPG MRPS6 CORO6 MATN2 OAS1 TGFBR3 SPRY1 MS4A6A MYH10 TLN2 PCDH12 LMO3 DAAM2 HPGD DOK4 ESRP1 TUB ESRRG BIN1 CLDN16 BLNK NPTN CHI3L2 CRABP2 ARHGAP18 HAO2 RGS14 ERBB4 EGR1 CDH6 PCDH1 THY1 MTUS1 GLTP MUC1 RALBP1 AKIRIN1 CIPC MILR1 HOXD11 SOX17 RSPO3 ARRDC3 SOX18 AOC3 NTS FCGR3A WNT10A F11 TNS2 C1orf162 PAQR8 ORAI3 METRN GALNT17 IL33R TPM4 GMIP MT1E BSND MGAT3 S100A2 CHIT1 TAMALIN BTK CLDN3 HLA-DQA1 GAL3ST4 DNASE1 LY96 TPK1 STC1 FLT1 LDB2 STARD10 TFRC CKLF FAM43A ST6GAL1 DYNLT3 VAMP2 CD70 SLC16A5 TPX2 HOXB9 CMTM7 CCDC88B USP2 RPL38 PAQR5 CHST11 GIMAP7 CNTN6 CHGB TCEAL3 TP53I11 PLPPR1 CDKN1C PLK2 KDR HS3ST3B1 IKBIP IGF2 TMEM72 SULF2 HSD3B7 DOC2B WT1 MGST1 C1QB ASS1 SERPINI1 HEG1 HRG RASSF8 DPEP1 SLC16A7 GGACT VTCN1 FXYD3 ISLR PNMA2 EPCAM TREM2 GPC3 SELENOM RCAN1 CAV2 TCIM LPAR5 CLDN10 DEGS2 SLC12A1 TBX3 MECOM TBX2 CPEB4 GPAT3 MMP11 CCDC8 ATP6V1C2 LIMS2 CCN1 KLF9 SLC29A2 TIMP1 ERP27 TIMP3 SSC4D GRHL2 SPTBN2 PLA2R1 SELP LAD1 PGLS NUDT1 CBX7 FAM3B RNF152 MYL9 GP2 CYP4A11 LAMC3 ENO2 ALDOA PLCD3 FXYD6 RASIP1 IL4I1 TNS3 FGFR4 SCNN1A FABP4 CSGALNACT1 RERGL RASL11B HRK ITPKB EHF CSF1R CTSS NEURL3 HACD3 BCL2L10 RNPEPL1 NQO1 PAQR4 B4GALNT2 NCF2 TAGLN FOLR1 RGS1 ARHGEF17 MMRN2 HS6ST1 CLDN8 PCDH18 G6PC1 C3AR1 CCL3 HK2 B3GNT2 APOLD1 RGS16 ADGRF5 MPC1 CD3D CSRNP1 MYBL2 VAT1L CD63 SERPINA4 SNRPN MTTP TRPV6 PNP EDA2R UTRN VCAN CH25H MRGPRF CCDC3 SLC4A11 CYBA ADH1C CDH16 OVOL1 SULT1C4 NEU1 COL14A1 GBP4 PRKCQ HK1 FRZB STRA6 FAM169A GINS2 HAVCR2 WDSUB1 AUTS2 PTGIS SIGLEC1 NECTIN4 SH3TC1 PLA2G4F TAPBP EFHD1 TTC39A IGFBP5 PDE1A WAS CDC42EP3 ENG CADPS2 IER3 SYNE2 EFNB2 ADAP2 SLC25A4 COLGALT1 RASSF4 MASP1 CA12 TENT5B NUSAP1 RASGRF2 KLHL14 SHE EMCN TMEM61 PEBP1 SH3BP4 ATF3 SYNDIG1 CNKSR1 ABCA12 ROBO4 FZD1 EMX1 MAP6 ENTREP2 FBP1 SDC2 HSPB8 CALCA HOXD8 SLC17A2 NICOL1 FAM110D TOB2 CA8 IRF2BPL ADTRP MYLK FERMT2 SLC16A11 SUSD4 PRSS8 AGXT LIMK1 KAT2B SPARCL1 RNF150 CYBRD1 GNAI1 TSPYL1 JAK3 ALDH3B1 REC8 TRIM47 SYP MYZAP FGD5 DUSP26 CBLC AKR1C1 NFASC HFE NCKAP1L PXDN HEPACAM2 PAPPA2 CKS2 SFRP2 SERPINA5 VSIG4 SBSPON GRAMD1C PODXL SSBP3 SOSTDC1 HPD CAVIN3 ABRACL EPHB3 CPT1A PEG3 SLC9A4 ITGAX FBXO21 EDN2 NR4A1 SAMD11 KLF2 MPPED2 PFKFB3 PTX3 TXNRD1 GRB14 ARMCX2 ALB DNMBP AKR1C3 MGAM BAX C19orf33 CLMB ARPC1B SIM2 ITGA2 COL4A5 TMPRSS2 CEACAM1 SMIM5 MSR1 CYP39A1 DNER HEPH NDRG2 CD248 CALHM6 EHD3 PTGER3 KCNJ1 ANXA13 OSGIN1 THEMIS2 PIK3R5 NRIP2 HNMT CYP1B1 FOLR3 ACADM CYBB PDK4 NPNT TFAP2A AKR1B10 ATP1B1 FCER1G TMPRSS3 SORCS2 SLC15A3 CORO1C FGFR2 HSPA2 EPM2A CDH2 CTSD GPIHBP1 LHFPL6 HSPA12A GATA2 SCD5 HS6ST2 RAB25 GPR183 FRAS1 TMEM140 CHRDL1 ITGA3 AQP2 FABP1 IRS1 KCNN3 SGMS1 ANKRD46 TFF1 ARG2 CD163 E2F1 NEK6 AGTR1 DLC1 PPP1R14A KRT18 RHBG PLA2G7 CWH43 C7 PLPP4 PLG SFRP1 H1-0 SEMA6A FERMT3 COBLL1 PINK1 GSS HSF4 TMEM54 ACSL4 PDGFB RNF212 RIPOR3 RARB C1orf115 CORO2B HOXD3 WLS ADORA1 HSPB1 MAB21L4 CA10 ATP6V1B1 OSCAR ATP8B1 AQP3 BMPR1B PHGDH WNK4 ADGRF3 MT1M BEX4 CD82 LIX1 SMIM10L2B CKMT2 ERVMER34-1 PRSS23 TYMP SLIT3 STAC2 XPNPEP2 CDT1 LGALS9 HAVCR1 GATA3 LCP1 SPI1 SPATA18 TMEM74B PLVAP SEMA4A CYP26B1 SH3BP5 GPNMB MGP SYNE1 IL18 HOXB6 PINLYP OPHN1 CLCNKB ZNF503 IVNS1ABP LGALS1
